Gene lists read by software from the paper's tables and supplementary files (Rummagene). Names were converted to human gene symbols, whatever the organism studied; row order is not kept.

Genes (8): BDNF COMT GRIK4 GRIN2B HTR2A NGF SLC6A4 TPH2
Column: bjprcpsych_209_3_013.nxml--Gene
Caption: significance threshold of 0.005455 (0.05/9), none of the nine previously associated SNPs was significant (**Table 3**)  Genome-wide association study P-values of single nucleotide polymorphisms (SNPs) previously associated with cognitive–behavioural therapy response.12,aSLC6A4HTR2ATPH2COMTNGFBDNFGRIN2BGRIK4

Paper: PMC5007453
